Gene lists read by software from the paper's tables and supplementary files (Rummagene). Names were converted to human gene symbols, whatever the organism studied; row order is not kept.

Genes (13): BMP4 GAPDH HAT1 HK1 HK2 NANOG PFKFB3 PGD PKM PPARG SMURF2 SOX2 TCEAL1
Column: 13287_2022_3139_MOESM1_ESM.docx-0-Gene_Name
Caption: Recombinant α-syn (5 mg/ml in phosphate buffered saline (PBS)) was agitated at 37℃ (**1**)  Additional file 1. S1 table. RT-qPCR prime sequence. Forward and reverse primer sequences were designed using Prime-BLAST

Paper: PMC9509608
